Gene lists read by software from the paper's tables and supplementary files (Rummagene). Names were converted to human gene symbols, whatever the organism studied; row order is not kept.

Genes (369): ABHD17A ABHD2 ABI3 ACAA2 ACTN4 ADA ADAM8 ADCY7 ADGRE5 ADGRG1 ADGRG5 ADRB2 AGK AGPAT4 AKNA AKR1C3 AKT1 ALOX5AP AMZ2 ANXA4 ANXA6 AOAH APBA2 APMAP APOBEC3C APOBEC3G APOL6 ARAP2 AREG ARF6 ARHGAP9 ARID5A ARPC5L ASCL2 ATP2B4 ATP8A1 ATP8B4 AUTS2 AXIN1 BCL2L1 BCR BHLHE40 BMAL1 BSG BTN3A2 BZW1 C11orf21 C12orf75 C1orf21 CARD11 CARHSP1 CASP8 CBLB CCL3 CCL4 CCL5 CCND2 CD160 CD226 CD244 CD247 CD2BP2 CD300A CD320 CD38 CD63 CD7 CD81 CDK17 CDK2AP2 CDKN2D CEMIP2 CEP78 CFLAR CHST12 CHST2 CISD3 CLEC2B CLIC3 CMC1 CPD CRELD2 CRY1 CST7 CTBP1 CTBP2 CTSC CTSD CTSW CX3CR1 CXXC5 CYB561D2 CYB5B CYRIB DDOST DENND2D DERL1 DHRS7 DIP2A DNAJB11 DNAJC1 DOK2 DTHD1 DUSP2 EBP EFHD2 EIF4G3 EOMES F2R FAM53B FBXO6 FCER1G FCGR3A FCRL3 FCRL6 FDPS FGFBP2 FGR FHL3 FKBP11 FOSL2 G6PD GAB3 GBP4 GBP5 GCHFR GFOD1 GK5 GLCCI1 GLIPR2 GNLY GNPTAB GPAA1 GPR65 GSAP GSE1 GSN GTF3C1 GZMA GZMB GZMH GZMM HAVCR2 HDDC2 HELZ HENMT1 HIPK2 HIVEP3 HMOX2 HOPX HSH2D IFNG IGF2R IGFBP7 IKBKG IKZF2 IL12RB1 IL18RAP IL2RB IQGAP2 IRF1 ITCH ITGAL ITGAM ITGB7 ITPRIP JAZF1 KIFAP3 KIR2DL3 KIR3DL1 KLHDC4 KLRB1 KLRC1 KLRC2 KLRD1 KLRF1 KLRG1 KLRK1 LAIR1 LAIR2 LAT2 LLGL2 LMO4 LPCAT1 LYAR MACF1 MAD2L2 MAFF MAN1A1 MANF MAP3K8 MAPK1 MAPRE2 MATK MCTP2 METRNL MEX3C MIA2 MIB2 MIEN1 MLC1 MLLT6 MMP23B MRPL10 MVD MXRA7 MYBL1 MYO1F MYOM2 NCALD NCAM1 NCR1 NCR3 NDUFB7 NFATC2 NFKBIB NHERF1 NKG7 NLRC3 NMUR1 NPC1 NPRL2 NT5C OPTN OSBPL5 OSTF1 PAM PARP15 PAXX PDE4D PDGFD PDIA4 PDIA6 PILRB PIP4K2A PITPNC1 PLAAT3 PLAC8 PLCG2 PLEK PLEKHA1 PLEKHF1 PLEKHG3 PMAIP1 POLR2G PPM1L PPP1R16B PPP1R18 PPP2R2B PPP5C PRDM1 PRF1 PRKCH PRKX PRR5 PRR5L PRSS23 PTGDR PTGER2 PTPN12 PTPN22 PTPN4 PTPN7 PXN PYHIN1 RAB29 RAB37 RAB5IF RAB8B RAB9A RALGDS RAP1GAP2 RASAL3 RASSF1 RBM38 RFTN1 RGS3 RHOC RNF115 RNF125 RPA2 RPS6KA1 RPUSD3 RRAS2 RUNX3 S1PR5 SACM1L SAMD3 SASH3 SCP2 SDF2 SDF2L1 SDF4 SELPLG SERTAD3 SETD3 SH2D1A SH2D1B SH2D2A SIDT1 SIGLEC7 SIPA1 SIRT2 SKAP1 SLA2 SLAMF6 SLAMF7 SLC15A4 SLFN12L SMAD7 SPN SPON2 SPPL2A SSBP3 STARD3NL STAT4 STK26 STK39 STOM STX8 SUN2 SYNE1 SYNE2 SYTL1 SYTL2 SYTL3 TADA3 TAPBPL TBX21 TENT4B TES TFDP2 TGFBR1 TGFBR3 TIGIT TLE1 TLN1 TMED9 TMEM109 TMEM181 TMIGD2 TOX TPST2 TRAPPC10 TRPV2 TSEN54 TSPAN32 TTC38 TXK TYROBP UAP1 UBE2F UCHL5 USB1 USP28 VAV3 VPS37B XBP1 XCL2 YARS1 YES1 ZAP70 ZBP1 ZBTB16 ZCCHC17 ZEB2 ZFYVE28 ZNF276 ZNF600
Column: jciinsight-11-199050-s098.xlsx-S2_DEG_NK-names

Genes (346): ABCC3 ABLIM3 ACRBP ACTN1 ADI1 ADIPOR1 AGPAT1 AGPAT3 AKAP19 AKIRIN2 ALOX12 ANKRD9 ANO6 ANXA4 AP2M1 AP2S1 APP AQP10 ARF3 ARHGAP18 ARHGAP21 ARHGAP6 ARPC4 ASAH1 ATP2A3 BCL2L1 BEND2 BEX3 BMP6 BNIP2 C12orf75 C19orf33 CA2 CALD1 CAMTA1 CAPN1 CAPZA2 CARD19 CAVIN2 CCDC92 CCL5 CD151 CD226 CD36 CD68 CD9 CDK2AP1 CDKN1A CDKN2D CERS2 CLCN3 CLDN5 CLEC1B CLIC4 CLU CMIP CMPK1 CMTM5 CMTM6 CNST CORO1C CPNE5 CST3 CTDSPL CTSA CTTN CXCL5 CYB5R1 CYB5R3 DAB2 DAPP1 DBNL DIAPH1 DMTN DNAJB6 DNM3 DOK2 EHD3 EIF2AK1 ELOVL7 EMC3 ENDOD1 ENKUR ESAM ETFA F11R F13A1 F2R FAM110A FAXDC2 FCER1G FERMT3 FHL1 FKBP1A GABARAPL2 GADD45A GAS2L1 GET1 GFI1B GLUL GMPR GNAZ GNG11 GP1BA GP1BB GP6 GP9 GRAP2 GSN GSTO1 GUCY1B1 H1-0 H1-2 H2AC11 H2AC6 H2AJ H2BC11 H2BC12 H3C10 HACD4 HDGF HGD HIGD1A HMG20B ICAM2 IFI27L2 IKBKG ILK INAFM2 INF2 INSIG1 ISCA1 ITGA2B ITGB1 ITGB3 ITGB5 JAM3 KIAA0513 KIF2A KIFC3 LAMTOR1 LAT LDLRAP1 LEPROT LGALS12 LGALSL LIMS1 LMNA LTBP1 LY6G6F LYL1 LYPLAL1 MAGED2 MAP2K3 MAP3K7CL MARCHF2 MAX MCUR1 MEIS1 MEPCE MFAP3L MFSD1 MGAT4B MGLL MINDY1 MISP3 MKRN1 MLH3 MMD MMRN1 MOB1A MOB1B MPIG6B MPP1 MPST MSANTD3 MTPN MTURN MYL9 MYLK NCK2 NCOA4 NDUFA6 NDUFAF3 NENF NEXN NFE2 NPTN NRGN NT5C3A NT5M NUTF2 ODC1 P2RX1 P2RY12 PARVB PCSK6 PDCD10 PDE5A PDGFA PDLIM1 PDZK1IP1 PECAM1 PF4 PF4V1 PGD PGRMC1 PIP4K2A PIP4P2 PLA2G12A PLEK PLEKHO1 PNMA1 PPBP PPM1A PPP1R14A PPP3R1 PRDX6 PRKAR1B PRKAR2B PROS1 PRUNE1 PSTPIP2 PTCRA PTGS1 PTPN12 PTPN18 PTPRJ PTTG1IP PYCR2 PYGL R3HDM4 RAB11A RAB11B RAB1B RAB27B RAB31 RAB32 RAB37 RAB4A RAB8A RAP2B RASGRP2 RBBP6 RBM38 RBX1 RDH11 RGS18 RHOC RIOK3 RNF11 RPA1 RSU1 RTN3 RUFY1 SAV1 SCN1B SEC14L1 SELP SEPTIN5 SH3BGRL2 SIAH2 SLA2 SLC10A3 SLC35D2 SLC39A3 SLC40A1 SLC44A2 SMIM3 SMIM5 SMOX SNAP23 SNCA SNN SOD2 SPARC SPINT2 SPNS1 SPPL3 SPX SQSTM1 SRSF8 SSX2IP STK24 STMP1 STOM STON2 STRN4 STX11 STXBP2 SUPT4H1 SV2C SVIP SWI5 TACC3 TAL1 TALDO1 TAX1BP3 TBXA2R THBS1 TIMP1 TLK1 TLN1 TMBIM1 TMEM140 TMEM158 TMEM219 TMEM40 TMEM50A TMEM91 TMOD3 TNFSF4 TNNC2 TPM1 TPM4 TPP1 TPST2 TRAPPC3L TRAPPC5 TREML1 TRIM58 TSC22D1 TSPAN33 TST TUBA1C TUBA4A TUBA8 TUBB1 UBA7 UBE2E3 UBE2F UBE2H UBL4A UBXN11 USF2 VCL VDAC3 WBP2 WDR1 WRNIP1 XPNPEP1 YBX3 YIF1B YWHAH ZCCHC17 ZNF185
Column: jciinsight-11-199050-s098.xlsx-S2_DEG_Platelet-names

Genes (86): A2M ADRB2 ALOX5AP APMAP APOBEC3G BHLHE40 C12orf75 C1orf21 CBLB CCDC107 CCL4 CCL5 CHST12 COL6A2 CST7 CTSW DUSP2 ERN1 FGFBP2 FKBP11 GALM GATA3 GBP5 GNLY GPR65 GPRIN3 GTF3C1 GYG1 GZMA GZMK GZMM HOPX IL18RAP IL7R KLRB1 KLRC1 KLRC4 KLRD1 KLRG1 KLRK1 LAG3 LYAR MATK MRPL10 MYBL1 NCALD NCOA7 NCOR2 NCR3 NFATC2 NIBAN1 NKG7 ODF2L PAXX PBX4 PHACTR2 PHLDA1 PMAIP1 PPP2R2B PRDM1 PRF1 PRR5 PTGDR PYHIN1 RORA RRAS2 RUNX3 S1PR5 SAMD3 SH2D1A SH2D2A SLAMF7 SLC4A10 SPOCK2 STAT4 STOM SYNE2 SYTL2 TBX21 TC2N TENT5C TGFBR3 TNF TNFRSF25 TSEN54 ZBTB16
Column: jciinsight-11-199050-s098.xlsx-S2_DEG_other_T-names

Genes (27): ADK AHR CCL5 CD8A CD8B CLDND1 COTL1 CXCR3 IER5L ITGA4 ITM2C KLRC4 KLRK1 LAG3 LGALS3 LSR LYAR MGAT5 MPZL3 NSG1 NT5E PHLDA1 PLP2 PTGER2 RRP12 YBX3 ZNF683
Column: jciinsight-11-199050-s098.xlsx-S3_DEG_CD103_CD49a_TRM-names

Genes (86): ACTN4 ADGRG1 ADRB2 AGPAT4 AHNAK ANXA2 ANXA5 APOBEC3G ARHGAP26 ASCL2 ATP2B4 AUTS2 BATF BHLHE40 C12orf75 C1orf21 CCL4 CCL5 CD226 CD320 CD58 CDC42EP3 CST7 CTSC CX3CR1 CXCR3 DSTN EFHD2 FAM53B FCRL6 FGFBP2 FLNA GLUL GNLY GZMA GZMB GZMH HLA-DPA1 HLA-DPB1 HLA-DRB1 HOPX IFIT2 IFNG ITGAM ITGB1 KLRG1 LGALS1 LLGL2 LTBP4 LYAR MRPL10 MXRA7 MYBL1 MYO1F MYO1G NFATC2 NIBAN1 NKG7 OASL PAM PATL2 PLCB1 PLEK PMAIP1 PPP2R2B PRDM1 PRF1 PRSS23 RAP1GAP2 S100A11 SAMD3 SAMSN1 SLAMF7 SMAD7 SSBP4 SYTL2 TBX21 TGFBR3 TNF TXN VCL YWHAQ ZBP1 ZEB2 ZFYVE28 ZNF683
Column: jciinsight-11-199050-s098.xlsx-S3_DEG_CD4_CTL-names

Genes (51): ABLIM1 ACTN1 AIF1 AK5 ANK3 ANKRD55 APBB1 BACH2 BEX3 CAMK4 CCR7 CD4 CD40LG CERS6 CHMP7 CITED4 CSGALNACT1 DGKA EPHX2 FAM117B FHIT GSTM2 ICOS IL6ST ITGA6 LDLRAP1 LEF1 MAL MAML2 MLLT3 OXNAD1 PIK3IP1 PLCL1 PRKCA RCAN3 RETREG1 RGS10 SATB1 SELL SERINC5 SESN3 SH3YL1 SNX9 SPINT2 SSBP2 SUSD3 TBC1D4 TESPA1 TRABD2A TRAT1 TSHZ2
Column: jciinsight-11-199050-s098.xlsx-S3_DEG_CD4_T_Naive-names

Genes (55): AHNAK AHR ANK3 ANXA5 AP3M2 AQP3 BIRC3 CCR6 CD28 CD4 CD40LG CD82 CDC14A CMTM8 CORO1B COTL1 CRIP2 CTSB DUSP16 FAAH2 GADD45G GATA3 GNAQ GPR183 HNRNPLL ICOS IL6R INPP4B ITGB1 LIMS1 LMNA LPAR6 MAL MAP3K1 MAP3K4 MDFIC MGAT5 PAG1 PASK PHTF2 PLP2 RILPL2 RNASET2 S100A11 SAMSN1 SOCS3 TIMP1 TNFRSF25 TNFRSF4 TNFSF10 TRADD TRAT1 TSHZ2 TTC39C USP10
Column: jciinsight-11-199050-s098.xlsx-S3_DEG_CD4_TCM-names

Genes (32): AHNAK AHR ANK3 ANTXR2 AQP3 CD4 CD40LG CD82 CDC14A CTSB CXCR3 DPP4 DUSP5 ERN1 GPR183 GZMK HNRNPLL LGALS3 LMNA LYAR MPZL3 NSG1 PDE4B PHLDA1 PTGER2 RGCC S100A11 SAMSN1 SMAD3 TIMP1 TNF TRADD
Column: jciinsight-11-199050-s098.xlsx-S3_DEG_CD4_TEM-names

Genes (30): AHR AP3M2 CAPG CD82 CD8A CD8B CDC14A COTL1 CRIP2 FXYD7 GATA3 GNAQ GPR183 INPP4B IRS2 ITGB1 LMNA LSR MAP3K1 NIBAN1 NR4A3 PASK PHLDA1 PLP2 RGCC SAMSN1 SNED1 TOB1 TRADD YBX3
Column: jciinsight-11-199050-s098.xlsx-S3_DEG_CD49a_TRM-names

Genes (44): A1BG ABLIM1 ACTN1 AIF1 APBA2 ARMH1 BACH2 BCAS4 CARS1 CCR7 CD55 CD8A CD8B CERS6 CITED4 CLEC11A FAM117B KLRC4 LDLRAP1 LEF1 LRRN3 LSR MAML2 MYC NAA16 NELL2 NT5E NUCB2 OXNAD1 PASK PCSK5 PDE3B PECAM1 PRKAR1B RETREG1 RUNX2 S100B SERINC5 SPINT2 TGFBR2 THEMIS TRABD2A TTN YBX3
Column: jciinsight-11-199050-s098.xlsx-S3_DEG_CD8_T_Naive-names

Genes (42): ATXN1 CCL5 CD8A CD8B CMC1 COTL1 CRTAM CST7 CXCR3 EOMES FABP5 FCRL3 FCRL6 GABARAPL1 GZMA GZMK HLA-DPA1 HLA-DPB1 HLA-DQA1 HLA-DRB1 HLA-DRB5 IFNG KLRC4 KLRG1 KLRK1 LAG3 LYAR LYST NKG7 PECAM1 PPP1R16B QTMAN RGS1 SH2D1A SLAMF7 TENT5C TIGIT TOX XCL2 YBX3 ZBTB38 ZEB2
Column: jciinsight-11-199050-s098.xlsx-S3_DEG_CD8_TCM-names

Genes (137): ABI3 ACTN4 ADGRG1 ADRB2 AGPAT4 AHNAK AKNA ANXA2 ANXA4 AOAH APMAP APOBEC3C APOBEC3G ARHGAP26 ASCL2 ATP2B4 BATF BHLHE40 C12orf75 C1orf21 CCL4 CCL5 CD244 CD300A CD320 CD58 CD63 CD8A CD8B CEP78 CHST12 CMC1 CMIP CST7 CTSC CX3CR1 DNAJC1 DSTN EFHD2 F2R FAM53B FCGR3A FCRL6 FGFBP2 FGR FLNA GAB3 GABARAPL1 GK5 GLUL GNLY GZMA GZMB GZMH HIVEP3 HLA-DPA1 HLA-DPB1 HLA-DQA1 HLA-DRB1 HLA-DRB5 HOPX IFNG IKZF2 ITGAL ITGAM ITGB1 JAZF1 KLRC2 KLRC4 KLRD1 KLRG1 KLRK1 LAG3 LGALS1 LLGL2 LPCAT1 LYAR MATK MRPL10 MTSS1 MXRA7 MYBL1 MYO1F MYO1G NAA50 NCALD NFATC2 NIBAN1 NKG7 OASL PATL2 PLAAT3 PLEK PMAIP1 PPP1R16B PPP2R2B PRDM1 PRF1 PRSS23 PTGDR PTMS PTPN22 PTPRE PYHIN1 RAB27A RABGAP1L RAP1GAP2 RASSF1 RHOB RHOC RUNX3 S1PR5 SAMD3 SLAMF7 SLC15A4 SLC75A1 SMAD7 SPN SPON2 SSBP3 SSBP4 STOM SYNE1 SYTL2 TBX21 TGFBR3 TIGIT TOX TPST2 TTC38 VAV3 VCL XCL2 YWHAQ ZBTB38 ZEB2 ZNF683
Column: jciinsight-11-199050-s098.xlsx-S3_DEG_CD8_TEM-names

Genes (104): A2M ABCB1 ADRB2 ALOX5AP ANTKMT APOL3 AQP3 ARL14EP ATF7IP2 CASP1 CCDC107 CCL5 CCR6 CD83 CD8A CDC42EP3 CEBPD CERK CHD9 COL6A2 COLQ CPNE2 CROCC CST7 CTSA CXXC5 CYB5A DPP4 DUSP16 EGR1 ELK3 EOMES ERN1 FKBP11 GALM GBP5 GPR171 GPR65 GTF3C1 GYG1 GZMA GZMK IER5 IFNGR1 IKZF2 IL18R1 IL18RAP IL23R IL4I1 INTS6 JAML KLRB1 KLRG1 LAG3 LGALS3 LPCAT4 LST1 LTK LYAR MAF MAN1A1 MAP3K4 MATK ME1 MKNK1 MPZL3 MYBL1 NCR3 NEK7 NKG7 NRIP1 NSG1 ODF2L PHACTR2 PHLDA1 PLCB1 PMAIP1 PNP PPP1R14B PRDM1 PRNP PRR5 PTCH2 PZP RGS2 RORA RORC RUNX2 SESN1 SLAMF1 SLC4A10 SLC7A5 SPIDR SYTL2 TEX14 TLE1 TMEM107 TMIGD2 TNF TNFRSF25 TPD52 WDR74 YWHAH ZBTB16
Column: jciinsight-11-199050-s098.xlsx-S3_DEG_MAIT-names

Genes (259): ABCB1 ABHD2 ACTN4 ADAM8 ADGRE5 ADGRG5 AFF3 AGK AGPAT4 AHI1 AHR AOAH APMAP ARAP1 ARAP2 AREG ARHGAP26 ARHGAP9 ASL ATF3 ATP8B4 AUTS2 B4GALT1 BACC1 BAZ2B BCL3 BCL6 BHLHE40 BST2 C11orf21 C1orf162 CAPG CAPN12 CASK CBLB CCDC200 CD226 CD244 CD300A CD38 CD63 CD83 CDK17 CDKN2D CEBPD CEP78 CFAP210 CFLAR CHD9 CHPT1 CHST12 CLASP1 CLDND1 CLIC3 CLSTN3 CMC1 CMTM6 COQ7 COTL1 CSNK1G3 CST7 CTBP2 CTNNBIP1 CTSD CTSZ CXCR3 CXXC5 DDAH2 DENND1B DTNBP1 DUSP10 EFHD2 ELL2 EOMES EPHA4 ERGIC1 EVA1B FCER1G FGR FIRRM FLOT1 FNDC3B FOSL2 FUT8 FXYD7 G6PD GAB1 GALC GAS7 GATA3 GBP4 GCHFR GFOD1 GLCCI1 GNAQ GNLY GPR65 GSAP GSE1 GSN GZMA GZMK HIP1 HLA-DRA HLA-DRB1 HMGCS1 HOPX HSH2D HVCN1 IER5L IFFO2 IFITM3 IGFBP4 IGFBP7 IKZF2 IL12RB2 IL18R1 IL18RAP IL21R IL2RB IQGAP1 IRF1 ITGAM ITGAX ITPR1 JAK2 JARID2 KCNQ5 KIR2DL4 KLF10 KLRB1 KLRC1 KLRC2 KLRC3 KLRD1 KLRF1 KLRK1 LAIR1 LAT2 LMO4 LPGAT1 LYN LYST MAFF MAML3 MAP3K8 MATK MCTP2 METRNL MEX3C MIS18BP1 MPG MPST MRPL14 MVD NARF NCALD NCAM1 NCR1 NCR3 NFKB1 NFKBIB NFKBIZ NKG7 NR4A3 NSUN6 NT5C OGFRL1 OSBPL5 OTULINL PAM PDE4A PDE6G PEAK1 PIK3AP1 PILRB PLA2G6 PLAC8 PLCB1 PLCG2 PLCL2 PLEKHA2 PLSCR1 PMAIP1 PPP1R9A PPP3CA PRF1 PRR7 PTGDR PTPN12 PYROXD2 QKI RAB11FIP1 RAB24 RAB37 RABGAP1L RAMP1 RARA REL RFTN1 RGS3 RHOB RHOC RIN3 RNF130 RRAS2 RUNX2 RUNX3 S100PBP SACM1L SAMD3 SCLT1 SEC11A SEC14L1 SEPTIN11 SFMBT2 SGSM3 SH2D1B SKAP2 SKIL SLC25A36 SLC39A10 SLC44A1 SNAP29 SOS2 SPAG1 SPINK2 SPTSSB SSBP2 STAM SYK TBX21 TCIRG1 TEC TEX14 TLE1 TMIGD2 TNFRSF11A TNFRSF18 TNFSF10 TPST2 TRAF5 TSPAN32 TXK TYROBP UBE2J1 UNC93B1 UST UTRN VAV3 WDR74 WHAMM XCL1 XCL2 YWHAH ZBP1 ZBTB16 ZMAT4 ZNF600
Column: jciinsight-11-199050-s098.xlsx-S3_DEG_NK_CD56bright-names

Genes (444): ABHD2 ABI3 ACAA2 ACTN4 ACTR1A ADA ADAM8 ADAP1 ADCY7 ADD1 ADGRE5 ADGRG1 ADGRG5 ADRB2 AGK AGPAT4 AGTPBP1 AGTRAP AKNA AKR1C3 AKT1 ALOX5AP ANXA2 ANXA4 AOAH APLP2 APMAP APOBEC3C APOBEC3G APOL6 ARAP2 AREG ARFGAP3 ARHGAP26 ARHGAP9 ARPC4 ARPC5L ARRB1 ASCL2 ATF3 ATOX1 ATP2B4 ATP6V0D1 ATP8B4 AUTS2 AXIN1 B4GALT1 BANF1 BCL2L1 BCR BHLHE40 BMAL1 BNC2 BSG BST2 BZW1 C11orf21 C12orf75 C1orf162 C1orf21 CAPN15 CAPNS1 CARD11 CARD16 CARHSP1 CAST CBLB CCDC200 CCDC69 CCL3 CCL4 CCL5 CD160 CD164 CD226 CD244 CD2BP2 CD300A CD38 CD58 CD63 CDK17 CDK2AP2 CDKN2D CEBPD CEMIP2 CEP78 CFLAR CHD9 CHST12 CHST2 CISD3 CLASP1 CLEC2B CLIC3 CMC1 CMIP CPD CPQ CRELD2 CRY1 CSNK1D CST7 CTBP1 CTBP2 CTDSP1 CTSC CTSD CTSW CX3CR1 CXXC5 CYB561D2 CYB5B CYRIB DBI DERL1 DGKD DHRS7 DIAPH1 DIP2A DNAJB11 DNAJC1 DOK2 DTHD1 DTNBP1 DUSP23 EBP EFHD2 EIF4G3 EIF6 ELOVL1 EOMES F2R FAM53B FBXO6 FCER1G FCGR3A FCRL3 FCRL6 FERMT3 FGFBP2 FGR FHL3 FKBP11 FLNA FNDC3B FOSL2 G6PD GAB3 GAS7 GBP5 GCHFR GFOD1 GK5 GLIPR2 GNLY GNPTAB GPAA1 GPR65 GSAP GSE1 GSN GSTP1 GTF3C1 GYG1 GZMA GZMB GZMH HAVCR2 HDDC2 HELZ HENMT1 HEXA HIPK2 HIVEP3 HOPX HSH2D IFI16 IFI35 IFITM3 IFNG IFNGR1 IGF2R IGFBP7 IKBKG IKZF2 IL12RB1 IL18RAP IL2RB ILK INPP5D IQGAP1 IQGAP2 IRAG2 IRF1 ITCH ITGAL ITGAM ITPRIP IVNS1ABP JARID2 JAZF1 KDELR2 KIR2DL3 KIR3DL1 KLHDC4 KLRB1 KLRC1 KLRC2 KLRD1 KLRF1 KLRK1 LAIR1 LAIR2 LASP1 LAT2 LGALS1 LLGL2 LMO4 LPCAT1 LPGAT1 LPP LYN LYST MAD2L2 MAFF MAN1A1 MANF MAP2K3 MAP3K8 MAPK1 MAPRE2 MATK MBP MCTP2 METRNL MEX3C MIB2 MIEN1 MLC1 MMP23B MRPL10 MTSS1 MVD MXD1 MXD4 MXRA7 MYBL1 MYO1F MYO1G MYOM2 NBEAL2 NCALD NCAM1 NCOA1 NCR1 NCR3 NDUFB7 NEDD9 NFAT5 NFATC2 NFIL3 NFKBIB NKG7 NMUR1 NPC1 NPRL2 NT5C OSBPL5 OSTF1 PAM PARP15 PDE4A PDE4D PDGFD PDIA6 PHPT1 PIK3AP1 PILRB PIP4K2A PKN1 PLAAT3 PLAC8 PLCB1 PLCG2 PLEK PLEKHA2 PLEKHF1 PLEKHG3 PMAIP1 POLR2G PPM1L PPP1R16B PPP1R18 PPP2R2B PPP3CA PPP5C PRDM1 PRDX5 PRELID1 PREX1 PRF1 PRKAR1A PRKX PRR5 PRR5L PRSS23 PSAP PSMB10 PTGDR PTGER2 PTK2B PTPN12 PTPN18 PTPN22 PTPN4 PTPRE PTPRJ PXN PYCARD PYHIN1 QKI RAB11FIP1 RAB1B RAB24 RAB27A RAB29 RAB37 RAB4B RAB5IF RAB8A RAB8B RAB9A RAP1GAP2 RASSF1 REL RFTN1 RGS3 RHOC RIN3 RPS6KA1 RRAS2 RUNX3 S1PR5 SACM1L SAMD3 SAR1A SASH3 SCLT1 SCP2 SDF2 SDF2L1 SDF4 SEC14L1 SERPINB1 SERPINB6 SERTAD3 SETD3 SFT2D1 SH2D1B SH2D2A SH3BP2 SH3BP5 SH3GLB1 SIGLEC7 SIPA1 SIRT2 SKAP2 SKIL SLA SLA2 SLAMF7 SLC15A4 SMAD7 SNTB1 SPN SPON2 SPPL2A SRA1 SSBP3 STARD3NL STAT4 STK10 STK26 STK39 STOM STX8 SYK SYNE1 SYTL1 SYTL2 TACC1 TADA3 TAPBPL TBX21 TBXAS1 TCIRG1 TENT4B TES TFDP2 TGFBR1 TGFBR3 THEMIS2 TIGIT TLE1 TLN1 TMED9 TMEM181 TMIGD2 TNFRSF1A TNFRSF1B TOX TPM4 TPST2 TRAPPC10 TSEN54 TSPAN32 TTC38 TXK TYROBP UAP1 UBE2F UCHL5 USB1 USP28 UTRN VASP VAV3 VCL VPS26A VPS37B WDR45 XBP1 XCL2 YARS1 YES1 ZAP70 ZBP1 ZBTB16 ZCCHC17 ZEB2 ZFAND3 ZFYVE28 ZNF600
Column: jciinsight-11-199050-s098.xlsx-S3_DEG_NK_CD56dim-names

Genes (57): AQP3 ARID5B ATP8B2 ATXN7L1 BACH1 BATF BIRC3 CASK CD27 CD28 CD4 CD82 CORO1B CTLA4 DUSP16 FAAH2 FAS FIRRM FOXP3 GLCCI1 HLA-DRB1 HNRNPLL ICOS ID3 IKZF2 IL6R ITGB1 LDLRAD4 LIMS1 MAP3K1 MAP3K5 NIBAN1 PBXIP1 PELI1 PHACTR2 PHTF2 PLCL1 RGS1 RILPL2 RNF214 RTKN2 SAMSN1 SESN3 SGMS1 SHMT2 STAM TBC1D4 TFRC TIAM1 TIGIT TNFRSF1B TOX TRAF1 TRIB2 TSHZ2 TTC39C TTN
Column: jciinsight-11-199050-s098.xlsx-S3_DEG_Treg-names

Genes (101): A2M ABI3 ACTN4 ADGRG1 ADRB2 AGPAT4 ALOX5AP APMAP APOBEC3G ARHGAP26 AUTS2 BHLHE40 C12orf75 C1orf21 CASP1 CCL4 CCL5 CD300A CDC42EP3 CEBPD CHST12 CMIP COL6A2 CST7 CTSC CX3CR1 DTHD1 DUSP5 EFHD2 ERN1 FCGR3A FGFBP2 FGR FOSL2 GABARAPL1 GBP5 GNLY GTF3C1 GZMA GZMB GZMH GZMK HLA-DPA1 HLA-DPB1 HOPX IFNGR1 IL18RAP ITGAM KLRB1 KLRC1 KLRC4 KLRD1 KLRG1 KLRK1 LAG3 LPCAT1 LYAR MAP3K8 MATK METRNL MRPL10 MYBL1 MYO1F NCALD NCOR2 NCR3 NFATC2 NFKBIB NKG7 PLAAT3 PLCB1 PLEK PMAIP1 PPP2R2B PRF1 PRSS23 PTMS PYHIN1 PZP RAB27A RHOC RRAS2 S1PR5 SAMD3 SH2D2A SLAMF7 SLC15A4 SMAD7 SPON2 STOM SYNE1 SYNE2 SYTL2 TBX21 TGFBR3 TNF TPST2 TYROBP ZBTB16 ZEB2 ZNF683
Column: jciinsight-11-199050-s098.xlsx-S3_DEG_gdT-names

Paper: PMC12890478 (part 2 of 2)
